Paper: PMC8303736
Source: Rummagene, which extracts columns of genes from supplementary tables. Genes are given as human symbols even where the study used another organism, and not in the table's order.

Column: genes-12-01008.nxml--Gene
Caption: associated with both ITIM/ITAM protein levels in plasma and AD risk are shown in **Table 1**  Genes that are nominally significant for AD association with strong pQTL signalCD33FCGR3BLILRA5LILRB2SIGLEC9SIRPB1COLEC12FCRL1NCR1SIGLEC14FCRL3MRC2SLAMF6
Genes (13): CD33, COLEC12, FCGR3B, FCRL1, FCRL3, LILRA5, LILRB2, MRC2, NCR1, SIGLEC14, SIGLEC9, SIRPB1, SLAMF6
